Paper: PMC9291301
Gene lists read by software from the paper's tables and supplementary files (Rummagene). Names were converted to human gene symbols, whatever the organism studied; row order is not kept.

Column: fonc-12-904865.nxml--Gene_symbol
Caption: The differentially expressed levels of 58 mRNAs in the ceRNA network appear in **Table 2**  Differentially expressed levels and genomic alterations of mRNAs in the ceRNA regulatory network in SCLCIn-house SCLC plasma cohortlog2FCGenomic alterations (n = 50)EGR1CFDABCA2PRF1STAB1AHNAKCD300ECD244SLC27A1PARP10MEFVRHBDF2DNAH1TCIRG1NFAM1GIMAP8PLXNB2FGD2NLRP12NOTCH1FCN1CSF3RGAAITGB2EMILIN2ARHGAP4CD93DAPK1TTC7APSD4CIITASYNE1ITGAXADAMTSL4XAF1FGRPLCB2APLP2AKNARNF213HERC3ARHGEF1MYO1FMYO1GADCY7PARP14ITGALZNF704NOVA1ATRNL1No genomic alterations (n = 8)FOSBADAM15KLF6IL10RAATG16L2MYO15BIRF1GREM1
Genes (58): EGR1, PRF1, SYNE1, ARHGAP4, ADCY7, CD300E, CD244, ZNF704, PSD4, TTC7A, DAPK1, TCIRG1, APLP2, MEFV, ATRNL1, EMILIN2, NOTCH1, KLF6, ABCA2, MYO15B, IRF1, GIMAP8, ATG16L2, RNF213, IL10RA, PLXNB2, ARHGEF1, CIITA, ITGAL, FOSB, CD93, RHBDF2, MYO1G, GAA, ITGAX, ITGB2, FGR, HERC3, FGD2, PLCB2, GREM1, STAB1, CFD, AHNAK, ADAM15, MYO1F, NFAM1, NLRP12, FCN1, AKNA, PARP10, PARP14, CSF3R, NOVA1, ADAMTSL4, XAF1, DNAH1, SLC27A1
